Paper: PMC5960535
Gene lists read by software from the paper's tables and supplementary files (Rummagene). Names were converted to human gene symbols, whatever the organism studied; row order is not kept.

Column: JIR2018-5038172.nxml--Genes
Caption: Biosystems, Foster City, CA, USA. The primers used in this work are presented in **Table 1**  The primers for qRT-PCR analysis were applied in this workLPAR1ReverseCOL5A1COL6A2CXCL1CXCL2CXCL3GAPDH
Genes (7): COL6A2, CXCL1, GAPDH, LPAR1, CXCL2, COL5A1, CXCL3
